Paper: PMC9388495
Source: Rummagene, which extracts columns of genes from supplementary tables. Genes are given as human symbols even where the study used another organism, and not in the table's order.

Column: 41598_2022_18177_MOESM4_ESM.xlsx-Synthetic_Lethal_Sextuples-Unnamed_1
Caption: Supplementary Information 4
Genes (6): OGDH, PDP1, GAPDH, EDA, FBXO3, UBR5

Column: 41598_2022_18177_MOESM4_ESM.xlsx-Synthetic_Lethal_Sextuples-Unnamed_6
Caption: Supplementary Information 4
Genes (7): TPI1, RPIA, TKTL1, PFN2, TKT, PHKA2, RPE
